Source: Rummagene, which extracts columns of genes from supplementary tables. Genes are given as human symbols even where the study used another organism, and not in the table's order.

Genes (7): AKT1, CXCL8, IL6, JUN, PIK3R1, PTK2, TNF
Column: 40643_2025_Article_933.nxml-Table_2-Gene_Name

Paper: PMC12381315
